Paper: PMC7566166
Source: Rummagene, which extracts columns of genes from supplementary tables. Genes are given as human symbols even where the study used another organism, and not in the table's order.

Column: Table_1.XLSX-Appendix_Table_4-Appendix_Table_4_String_interactions_among_regulated_proteins
Caption: 0.22%. Each quantified protein consisted of at least two unique peptides identified and quantified (**Appendix Table 1**)  Click here for additional data file
Genes (26): ACTB ACTG1 ALDH4A1 ASS1 ATP5MF CALU CDC42 IDH2 KRT2 LDHB NDUFA12 PGRMC1 PSMB1 RAB5B RAB5C RAB8A RPL10A RPL13 RPL37A RPS15 RPS2 RPS24 RPS25 RPS8 RPSA USO1

Column: Table_1.XLSX-Appendix_Table_4-Unnamed_1
Caption: 0.22%. Each quantified protein consisted of at least two unique peptides identified and quantified (**Appendix Table 1**)  Click here for additional data file
Genes (27): ACTB ACTC1 ACTN4 ATP5MF CDC42 CEACAM1 GAPDH GOT2 KRT1 NAPA NDUFB4 NUCB1 PSMC4 RAB2A RAB5B RAB8A RPL10A RPL13 RPL37A RPS2 RPS24 RPS25 RPS8 RPSA SPCS2 VAPA YWHAH
